Paper: PMC12055817
Gene lists read by software from the paper's tables and supplementary files (Rummagene). Names were converted to human gene symbols, whatever the organism studied; row order is not kept.

Column: fncel-19-1538026.nxml-TABLE_1-Abbreviations
Genes (97): FSTL1, CXCL10, MCOLN1, MTNR1B, STING1, MAPK8, EGR1, B2M, CCL2, NR4A2, GPX4, KCNJ13, CXCL1, MYD88, IL10, AHR, GRIN2C, TRAF6, ROS1, C3, BMAL1, GABRA2, BDNF, CCL5, IL6, HIPK2, JAK1, CARM1, CYSLTR1, SLC1A2, HMGB1, EGR3, GJA1, SOCS3, ATP8A2, GJB6, IL13, NOS2, CLIC6, KCNE2, CRY2, PRMT6, CLEC2D, AKT1, ITGAM, TREM1, NTRK2, TWIST1, HMOX1, PRMT2, DUSP1, PPP1R1B, CRP, OGT, SIRT1, METTL14, PDCD4, METTL3, MT-CO2, TFEB, ALKBH5, FOXO3, FOS, CX3CL1, CD86, MRC1, TREM2, MAFG, IRF3, STAT1, EGR4, SPP1, FOXO1, NLRP3, ORAI1, IL1A, TBK1, PER2, DAXX, SLC7A11, IL1B, ATG5, IL18, IDO1, FTO, NLRC5, CRH, IL4, GSDMD, TLR9, ANPEP, IRF6, TLR4, ATG3, STAT3, EGR2, PRMT3
